Paper: PMC5155571
Gene lists read by software from the paper's tables and supplementary files (Rummagene). Names were converted to human gene symbols, whatever the organism studied; row order is not kept.

Column: dmw039.nxml--Ligand
Caption: TGF-β superfamily members signal through distinct sets of transmembrane serine/threonine kinase receptors (type **I**)  Putative receptors and signaling pathways of BMPs/GDFs in the human ovaryBMP2BMP4Chang et al. (2015a, 2015c)ALK3/4/5BMP6BMP7Chang et al. (2015a, 2015b, 2015c)BMP15Chang et al. (2013a)GDF8Chang et al. (2016a, 2016b, 2016c)GDF9Kaivo-Oja et al. (2003)
Genes (7): BMP15, BMP2, BMP4, BMP6, BMP7, GDF9, MSTN

Column: dmw039.nxml--Ligands
Genes (15): ACVR1, BMP15, BMP2, BMP4, BMP5, BMP6, BMP7, BMP8A, BMPR1A, BMPR1B, BMPR2, GC, GDF9, MSTN, TGFBR1
